Paper: PMC10897385
Source: Rummagene, which extracts columns of genes from supplementary tables. Genes are given as human symbols even where the study used another organism, and not in the table's order.

Column: 44320_2023_6_MOESM2_ESM.xlsx-Sheet_1-from
Genes (91): A2M, ADAM9, ADM, AGT, AIMP1, ANXA1, APOE, APP, AREG, ARF1, C3, CALM1, CALM2, CALR, CCL19, CCL20, CCL21, CCL28, CD99, CDH1, CDHR5, CEACAM1, CLSTN1, COL18A1, COL1A1, COL4A1, COPA, CXCL13, CXCL16, CXCL5, DSC2, DSG2, EDN3, EFNA1, EFNA2, EFNB1, EFNB2, FAT1, FN1, GMFB, GRN, GSTP1, HLA-A, HLA-DRA, HLA-E, HLA-F, HMGB2, HSP90B1, HSPG2, ICAM1, ITGA4, ITGB1, ITGB2, JAG1, L1CAM, LAMB1, LAMB2, LAMC2, LGALS3, LIPH, LRPAP1, MDK, MIF, MMP9, NAMPT, NCAM1, NECTIN2, PECAM1, PIK3CB, PLAT, PLAU, PLXNB2, PSAP, PSEN1, PTPRC, PTPRF, PVR, RPS19, RTN4, SAA1, SEMA4D, SERPING1, TGFB1, THBS1, TIMP1, TNC, TNFSF10, TNFSF13, VEGFA, VEGFB, YARS1

Column: 44320_2023_6_MOESM2_ESM.xlsx-Sheet_1-to
Genes (95): AMFR, BDKRB2, CCR7, CD151, CD2, CD4, CD44, CD46, CD47, CD74, CD8A, CDH1, CDHR2, CFTR, CXCR4, DAG1, DDR1, DLG1, DSC2, EGFR, ENG, EPHA2, EPHA7, ERBB2, ERBB3, F2RL1, FAS, FAT1, FGFR1, FZD5, GIPR, GPR35, ICAM1, IGF2R, IL2RG, IL7R, INSR, ITGA1, ITGA2, ITGA3, ITGA5, ITGA6, ITGA7, ITGAL, ITGAV, ITGAX, ITGB1, ITGB4, ITGB7, ITPR3, JAM3, L1CAM, LDLR, LGR4, LRP1, LRP10, LRP5, LSR, MET, MST1R, MYLK, NCSTN, NPTN, PIGR, PIK3CB, PLAUR, PLD2, PLXNA1, PLXNA3, PLXNB2, PRNP, PTK2B, PTPN6, PTPRF, PTPRK, RACK1, RPSA, RRBP1, SCARB1, SDC1, SDC2, SDC3, SDC4, SELENOS, SLC1A5, SORL1, SORT1, TFRC, TGFBR2, TNFRSF12A, TNFRSF14, TNFRSF1A, TNFRSF1B, TNFRSF21, VIPR1
